Paper: PMC13731879
Gene lists read by software from the paper's tables and supplementary files (Rummagene). Names were converted to human gene symbols, whatever the organism studied; row order is not kept.

Column: sj-pdf-1-sci-10.1177_00368504261491552.pdf-1-Unnamed_0
Genes (31): TNNC2 CACNA1E CACNG2 PTGS1 ADRA1D AVPR2 JUN AHR SMPD1 CA4 CA9 AR MMP2 CHRM2 CHRNA2 KCNQ1 KCNJ1 SCNN1G SLC12A2 PDE1B CA12 ACE CACNG7 GUCY1A2 CYP11B2 CACNB1 ADRB2 EDNRB CACNA1S CA6 SLC18A1

Column: sj-pdf-1-sci-10.1177_00368504261491552.pdf-1-Unnamed_1
Genes (30): CA3 PDE1A PPARG AVPR1A CACNA2D4 GSTP1 SLC12A1 CA7 AQP1 ADRA1B KCNH7 CACNG1 MAOB EDNRA CACNA1D CHRNA10 ADRB1 CA1 CPT2 SLC9A1 CACNG6 CHRM1 HTR2A KCNMA1 SLC16A1 CHRNA7 SCNN1D TNNC1 CACNA1I NPPB

Column: sj-pdf-1-sci-10.1177_00368504261491552.pdf-1-Unnamed_2
Genes (30): PLAU HTR1B NR1I2 SCNN1B CACNA2D3 KCNH6 BIRC5 SHBG AOC3 MAOA SLC12A5 TH CFTR CACNA1C GPR35 ATP1A1 CACNG5 ADRA1A CA5B CPT1A KCNJ4 AGTR2 CACNB4 ADRA2C SLC6A4 CA2 NISCH CHRM5 P4HA1 CACNA1H

Column: sj-pdf-1-sci-10.1177_00368504261491552.pdf-1-Gene_4
Genes (31): KCNJ2 CACNB3 GJA1 SLC6A2 BDKRB1 VEGFA SLC12A4 NR3C2 SRD5A2 CHRM4 CA14 HTR1A CACNA2D2 AOC1 CALM1 CHRNA4 SCNN1A CACNG4 ADORA2A ADRA2B KCNH2 NDUFC2 ASIC2 SFRP4 CACNA1G CHRNB2 LTA4H CACNA1B DDC PGR AGTR1

Column: sj-pdf-1-sci-10.1177_00368504261491552.pdf-1-Gene_5
Genes (31): ADRA2A ASIC1 KCND3 CA13 FXYD2 MMP9 ADORA1 SRD5A1 VCAM1 CYP17A1 CACNG3 SELE KCNJ11 LEF1 PDE4B SLC12A3 NR3C1 ALPL NPR1 CHRM3 AVPR1B ADRB3 CACNB2 REN CACNA1F CACNG8 CA5A HIF1A CACNA1A CACNA2D1 SLC18A2

Column: sj-pdf-1-sci-10.1177_00368504261491552.pdf-2-Gene; sj-pdf-1-sci-10.1177_00368504261491552.pdf-2-Ensembl_ID; sj-pdf-1-sci-10.1177_00368504261491552.pdf-9-Gene; sj-pdf-1-sci-10.1177_00368504261491552.pdf-9-Ensembl_ID; sj-pdf-1-sci-10.1177_00368504261491552.pdf-10-Gene; and 9 more
Genes (21): PDE1B SLC16A1 CYP17A1 SLC9A1 SLC12A2 ACE ADRB2 P4HA1 CACNA1D KCNH2 PPARG NR3C2 CACNA1I JUN NR3C1 SLC12A1 CACNA1H SLC12A4 CACNA1C CACNA2D3 VCAM1

Column: sj-pdf-1-sci-10.1177_00368504261491552.pdf-4-Unnamed_0; sj-pdf-1-sci-10.1177_00368504261491552.pdf-4-Ensembl_ID
Genes (47): CALM1 ACE SCNN1A CACNA2D3 SMPD1 BIRC5 SLC12A3 NR1I2 KCNQ1 CACNG8 ADORA2A CACNA2D2 NR3C1 ADRA2A ADRB2 AQP1 HIF1A PDE4B CHRNB2 SLC12A1 FXYD2 KCNMA1 CACNA1D CA14 CACNA1C VCAM1 CA2 JUN GPR35 SRD5A1 SLC12A4 SLC16A1 CACNA1H CACNA1A NR3C2 PTGS1 SLC18A2 PDE1B KCNJ2 CACNG6 SLC12A2 CHRNA10 SLC9A1 CACNA2D4 CACNA1E P4HA1 AHR

Column: sj-pdf-1-sci-10.1177_00368504261491552.pdf-5-Gene; sj-pdf-1-sci-10.1177_00368504261491552.pdf-5-Ensembl_ID
Genes (58): SMPD1 CA4 GSTP1 NR3C2 PLAU VCAM1 NR3C1 JUN LTA4H BIRC5 TNNC2 CACNA1D SCNN1D CACNA1E CACNG8 CYP17A1 CACNA2D3 ADORA2A CACNB2 ASIC1 CACNG6 CACNA1I GPR35 PTGS1 SLC12A4 KCNMA1 KCNJ2 ADRB2 CACNA1H PPARG CHRNB2 ADRB1 SLC12A1 CACNA1A SLC16A1 SCNN1A KCNQ1 AQP1 AHR SLC12A3 MMP9 CACNA1C SRD5A1 P4HA1 CPT2 CA6 KCNH2 SLC9A1 SLC18A1 KCNJ11 ACE HIF1A PDE1B SLC12A2 CACNA2D2 CA2 PDE4B CA14

Column: sj-pdf-1-sci-10.1177_00368504261491552.pdf-6-Gene; sj-pdf-1-sci-10.1177_00368504261491552.pdf-6-Ensembl_ID
Genes (19): NR1I2 CACNA2D4 ADORA1 CPT1A FXYD2 ADRA2A NISCH TNNC1 VEGFA CA13 CHRNA2 CACNB4 CHRNA10 NDUFC2 AOC1 CACNB3 SLC18A2 ALPL CALM1

Column: sj-pdf-1-sci-10.1177_00368504261491552.pdf-7-Gene; sj-pdf-1-sci-10.1177_00368504261491552.pdf-7-Ensembl_ID
Genes (58): CACNA1H CACNB3 CA14 NDUFC2 SLC18A1 CHRNA10 ADORA2A VEGFA CACNA2D3 CACNB4 HIF1A NR3C2 ADORA1 CACNA1D SCNN1A LTA4H CA13 SLC12A1 ACE SLC18A2 VCAM1 SCNN1D AQP1 CPT2 SLC12A4 ADRB2 KCNQ1 NR3C1 ADRB1 KCNJ11 MMP9 SLC9A1 AOC1 AHR SLC12A2 CACNA1C ASIC1 ADRA2A PDE4B KCNJ2 CACNB2 CA2 CACNA1A ALPL CA4 FXYD2 PDE1B CYP17A1 PTGS1 NR1I2 KCNMA1 BIRC5 CACNA1E SLC12A3 CACNA2D2 TNNC2 SMPD1 JUN

Column: sj-pdf-1-sci-10.1177_00368504261491552.pdf-8-Gene; sj-pdf-1-sci-10.1177_00368504261491552.pdf-8-Ensembl_ID
Genes (19): PLAU CPT1A CACNA2D4 GSTP1 CALM1 SRD5A1 GPR35 TNNC1 CA6 P4HA1 CHRNA2 CACNA1I CACNG6 NISCH PPARG SLC16A1 CACNG8 KCNH2 CHRNB2

Column: sj-pdf-1-sci-10.1177_00368504261491552.pdf-16-Target_annotation
Genes (5): SLC12A4 ADRB2 CACNA1I NR3C2 JUN
